Paper: PMC7936435
Gene lists read by software from the paper's tables and supplementary files (Rummagene). Names were converted to human gene symbols, whatever the organism studied; row order is not kept.

Column: 13148_2021_1026_MOESM5_ESM.xlsx-Table_S5-Unnamed_1
Caption: Additional files 4, **5**  Additional file 5: Table S5. Significant strong trans- and cis-correlations of GMD expression with methylation of target gene regions in the pancancer dataset satisfying pFDR < 0.05 and |ρ| > 0.5
Genes (22): APOBEC3B APOBEC3C APOBEC3D APOBEC3G BCAT1 CBX2 DNMT1 DNMT3A DNMT3B EHMT2 GMDS IDH1 IDH2 KDM2B MBD1 MGMT PHC2 SETDB1 TDG TET1 TET3 ZBTB38

Column: 13148_2021_1026_MOESM5_ESM.xlsx-Table_S5-Unnamed_2
Genes (128): ABHD6 ABL2 AGK AJUBA ALDH3B1 ANKRD1 ANKRD13A ANKRD9 ANXA2 APOBEC3B APOBEC3C APOBEC3D APOL6 AQP11 ATP6V0A1 BCAT1 BCKDHB BCL10 BCL9L BIVM BTBD7 C11orf68 C1S C2CD2 CAB39 CAPN2 CCN1 CENATAC CLCF1 CNOT12 COG5 COL7A1 CORO1C CSF2 DAPK3 DCP2 DDA1 DISP1 DUS4L EFHC1 EGFLAM ELK3 ERBB2 FOSL1 GPR155 GTF2H3 HCFC1R1 HEG1 HPSE2 HRH1 HSPB2 IL18 ITGB2 LEMD2 LEPROT LRRC2 MAFK MED1 MFNG MGMT MICAL2 MSANTD3 MT2A MTMR2 MVP NAA25 NAIP NNMT NOLC1 NPC1 NPEPPS NPFFR1 NR1D2 OAS2 ODAPH ORAI2 OSMR PBRM1 PCED1B PDCD1LG2 PFDN2 PGM3 PHC2 PITPNM1 PLEKHA2 PLEKHG7 POLR2L PPP1R18 PRIMPOL PRORP PRSS23 PTPN22 PTTG1IP RAP1GDS1 RCAN1 RIN1 RNF11 S100A10 S100A2 S100A3 SAP30BP SLC8B1 SP1 SPATA12 SRPX2 SSBP2 THOC6 TK2 TMEM248 TMEM9 TNFRSF10B TRERF1 TSPAN4 TTC19 TUBA1C ULK4 VOPP1 VXN WDR35 WSB2 WWTR1 YIF1B ZC3H12A ZDHHC7 ZMYM5 ZNF133 ZNF19 ZNF655

Column: 13148_2021_Article_1026.nxml--GMD
Caption: GMD expression in individual tumor types satisfying pFDR ≤ 0.15 are listed in Table **4**  Correlations of average epigenome methylation with GMD expression in individual cancer categories satisfying pFDR < 0.15CSNK1ECBX2CBX1SIRT1SUZ12HELLSUHRF1MECP2EZH2TET3SUV39H2DNMT3BDNMT1PHC2UHRF2MBD1
Genes (16): CBX1 CBX2 CSNK1E DNMT1 DNMT3B EZH2 HELLS MBD1 MECP2 PHC2 SIRT1 SUV39H2 SUZ12 TET3 UHRF1 UHRF2

Column: 13148_2021_1026_MOESM11_ESM.xlsx-Table_S11-Unnamed_1; 13148_2021_1026_MOESM9_ESM.xlsx-Table_S9-Unnamed_1
Caption: was observed in chronic leukocytic leukemia (CLLE; Additional file 21: Fig. S2; Additional file **11**)  Additional file 11: Table S11. Numbers of cis- and trans-correlations of GMD expression with methylation of gene regions in the 23 individual cancer categories with at least 10 cell lines, satisfying pFDR < 0.05 and |ρ| > 0.5
Genes (73): AICDA ALKBH2 ALKBH3 APOBEC1 APOBEC2 APOBEC3A APOBEC3B APOBEC3C APOBEC3D APOBEC3F APOBEC3G APOBEC3H APOBEC4 BCAT1 BMI1 CBX1 CBX2 CBX4 CDKL5 CSNK1D CSNK1E DMAP1 DNMT1 DNMT3A DNMT3B DNMT3L DPPA3 EED EHMT1 EHMT2 EZH2 GADD45A GMDS HDAC1 HELLS IDH1 IDH2 KAT5 KDM2B KMT2A MBD1 MBD2 MBD3 MBD4 MECP2 MGMT PCNA PHC2 RB1 RBL2 RBPJ RNF2 SETDB1 SIRT1 SMUG1 SUMO1 SUV39H1 SUV39H2 SUZ12 TDG TET1 TET2 TET3 TRIM28 UHRF1 UHRF2 UNG USP7 ZBTB33 ZBTB38 ZBTB4 ZFP57 ZSCAN4

Column: 13148_2021_1026_MOESM18_ESM.xlsx-Table_S18-Table_S18_Significant_strong_trans-correlations_of_GMD_expression_with_methylation_of_upstream_target_gene_regions
Caption: small cell lung cancer cell lines, which we had generated previously [86]. Additional file **18**  Additional file 18: Table S18. Significant strong trans-correlations of GMD expression with methylation of upstream target gene regions in the SCLC category of the CCLE-GDSC dataset from Additional file 9: Table S9 and their associations in an independent SCLC dataset of 66 cancer cell lines
Genes (55): ALKBH2 APOBEC2 APOBEC3A APOBEC3B APOBEC3C APOBEC3D APOBEC3F APOBEC3G APOBEC3H APOBEC4 BCAT1 CBX2 CBX4 CDKL5 CSNK1E DMAP1 DNMT1 DNMT3A DNMT3B EED EHMT1 EHMT2 EZH2 GMDS HDAC1 HELLS IDH1 IDH2 KDM2B KMT2A MBD1 MBD3 MBD4 MECP2 MGMT PCNA PHC2 RB1 RBL2 RBPJ RNF2 SIRT1 SMUG1 SUV39H2 TDG TET1 TET2 TET3 TRIM28 UHRF1 UHRF2 UNG USP7 ZBTB33 ZBTB4

Column: 13148_2021_1026_MOESM18_ESM.xlsx-Table_S18-Unnamed_1
Genes (596): ABCA4 ABCA6 ABCC3 ABCC8 ACBD3 ACSL5 ACTG2 ACTR6 ACY1 ADAMTS18 ADAMTSL4 ADAMTSL5 ADCY2 ADD2 ADGRA2 ADNP2 ADRA1A AEBP2 AGR2 AKAP14 AKT1S1 ALKBH6 AMMECR1L ANAPC4 ANKRD12 APOBEC3B APOBEC3D ARHGDIB ARL5A ARMCX2 ARMH3 ARRDC4 ASB13 ATL3 ATOX1 ATP1A2 ATXN7L3 BAIAP3 BCCIP BCKDK BCL9L BEAN1 BHLHA15 BLCAP BLK BLOC1S6 BMI1 BMP2 BOC BSX BTBD3 BYSL C10orf90 C12orf42 C15orf61 C5orf15 C8orf58 CACNA1A CALM1 CALM2 CANT1 CAPN2 CASP2 CBLC CBX6 CCDC117 CCDC172 CCDC198 CCDC3 CCDC51 CCDC62 CCDC88C CCKBR CCN4 CCNJL CDC42EP5 CDCA3 CDK10 CDK5R1 CENPH CEP112 CEP170B CEP68 CER1 CFAP276 CGAS CHD9 CHIT1 CHRNA2 CIAO1 CLCN5 CLDN3 CLMB CLMP CLNK CLOCK CMTM3 CNOT10 CNOT11 CNPPD1 CNTN4 COL1A1 COL5A1 COPS5 COPS8 COPZ1 CPOX CRACR2A CREB3L4 CRYGN CSDE1 CSK CSNK2B CTSA CUL5 CUL9 DACH1 DAPK2 DARS1 DBNDD2 DCAF8 DDX56 DDX59 DEDD DELE1 DENND4B DES DGCR6 DGCR6L DHX30 DHX37 DIMT1 DIO2 DKKL1 DLG3 DLL3 DNAJC22 DNAJC6 DNAJC7 DOLK DPP10 DRC10 DTNB DUSP7 DVL2 DYNC1I1 DYNLT5 DYRK1B ECHS1 EDN3 EEF2K EFNA1 EIF2AK1 EIF4EBP1 ELL ENTPD8 EPC1 EPHX1 ERAP1 ERAP2 ERC2 ERICH4 ERLEC1 ESRP1 ESRP2 ESYT2 EVA1C EXOSC10 FAM193A FAM193B FAM194C FAM241B FAM78B FAM81A FAM9A FANCE FARSA FASTKD4 FBXO22 FBXO45 FECH FGF19 FGF8 FOXA2 FOXN2 FRMD4B FSCN1 FYTTD1 G3BP2 GAB4 GAPDH GAS2L1 GATA5 GBP2 GET4 GFRA1 GGCX GHRHR GIGYF1 GK2 GLP1R GLT1D1 GLYCTK GNAO1 GNG3 GNPDA1 GNPNAT1 GPATCH11 GPR179 GPR18 GPR6 GPRC5B GPSM1 GREB1 GRID1 GSTM3 GTF2F2 GTF2H1 GTPBP10 GTPBP4 GUCA2A GUCD1 H2BC13 HCFC1R1 HCN1 HDAC9 HERPUD1 HES6 HLCS HMGXB3 HMOX2 HNRNPD HOXC13 HSBP1L1 HSH2D HSPA9 HSPE1 HTRA2 HYAL4 ICAM5 IDI2 IFT20 IGFLR1 IL15RA IL20 IL22 IL23A IL34 ILDR1 INCENP INO80D INTS3 IQCE ISOC2 ITK ITPRIPL1 ITSN1 KAT2A KATNBL1 KCNH3 KCTD20 KDM6B KIAA0232 KIF11 KIF12 KIF21B KLF11 KLF16 KLHDC9 KLHL4 KRTAP5-4 L3HYPDH LARGE2 LARP1 LARP4B LAT LDHA LGR5 LIMD1 LLGL2 LMAN2 LOXL3 LOXL4 LRRC24 LRRC34 LRRC4 LSG1 LTV1 LYPD3 LYRM1 MAGEL2 MAGI1 MAP3K19 MAP6D1 MAP7 MAP7D1 MAPK12 MARCHF10 MATN4 MCM3AP MEIOB MERTK METTL21A MFAP4 MGAT5 MGRN1 MICAL2 MISP MKI67 MMP11 MORF4L1 MPG MPLKIP MRM1 MROH6 MRPL44 MRPL51 MRPL53 MRPL55 MRPS7 MSH5 MSRB3 MT2A MTCL3 MTHFD2 MTHFR MTUS1 MUC1 MYH8 N4BP1 NAB2 NADK NBL1 NBPF1 NCAM1 NDUFA13 NDUFAF7 NDUFB4 NDUFV1 NEK11 NELFB NEURL4 NEUROD2 NEXN NIN NR4A1 NRCAM NRSN1 NRSN2 NTN3 NUDT4 NUDT4B NUDT5 NUMBL NUP188 NXPH1 OAT OBI1 ODAD2 ODC1 OPN4 OPRL1 OR10G3 ORC3 OSBPL6 OTX1 OXSM PANK2 PAQR6 PARL PARP3 PARP6 PCOLCE2 PDAP1 PDE4A PDIA4 PDIK1L PEAK3 PEDS1-UBE2V1 PEG3 PFKFB3 PGBD2 PGM1 PHACTR4 PHF1 PHF23 PI4K2A PIAS1 PIAS3 PICALM PILRB PKNOX1 PLAG1 PLD5 PLEKHA6 PLEKHN1 PLEKHO2 PLK3 PLPP4 PMF1 PMVK PNLDC1 PNLIPRP2 PNMA8B POC1A POLE POLR2A POLR3GL PPEF1 PPP1R18 PPP1R9B PRDX6 PRKRIP1 PROCR PRPSAP1 PSMB10 PSMD6 PTAR1 PTCD1 PTCH1 PTMA PTPN11 R3HDM4 RAB13 RAB36 RAB37 RAB3B RAC1 RACGAP1 RAD9B RAI2 RBFOX1 RBM22 RBM42 RBM43 REEP5 REM2 RER1 RERE RFWD3 RGS14 RGS19 RHBDF1 RHOC RHOG RHOJ RIPOR1 RITA1 RND1 RNF216 ROBO4 RPLP1 RPP21 RPS13 RPS19 RPS19BP1 RPS20 RPS27A RRM2 RUNDC1 RWDD4 RYK SAMD7 SCAP SCG3 SCNN1A SCRN2 SEC23A SENP1 SERINC2 SERINC5 SERTAD3 SGCB SHB SHF SHQ1 SIPA1 SIRT1 SKI SLC10A4 SLC12A1 SLC16A11 SLC16A4 SLC25A28 SLC25A37 SLC35F4 SLC39A1 SLC44A5 SLC48A1 SLC60A1 SLC8B1 SMAD2 SMARCD2 SMG9 SNAP25 SNX10 SNX20 SOCS6 SOST SOX15 SPANXN4 ST13 STAC2 STING1 STK24 STRN STX4 SUSD6 SYNE4 SYT1 TAF3 TAF5 TAGLN3 TAS2R38 TAX1BP1 TBATA TBCD TCF12 TEAD2 TFAP4 TFB1M THBS2 THSD7B TIGD6 TLCD2 TLNRD1 TM9SF2 TMC4 TMED4 TMEM109 TMEM125 TMEM158 TMEM192 TMEM63A TMEM88 TMSB15B TNFRSF10B TNFSF4 TNKS TNKS2 TNS1 TP53BP1 TRAF2 TRIM36 TRIO TRIT1 TRO TSEN2 TSPAN15 TSSC4 TTC39C TTC5 TTLL10 TUBA1C TXNDC11 UACA UBAP2 UBE4A UGT3A1 UHMK1 UNC13D UNK UQCR10 URB2 USP48 USP49 UTP18 UTP23 VARS2 VASH1 VPS52 WARS2 WASL WDR46 WDTC1 WEE2 YIPF1 YWHAE YWHAQ ZBED3 ZBTB18 ZBTB2 ZDHHC16 ZER1 ZFP36L2 ZFTRAF1 ZIM2 ZMAT4 ZNF236 ZNF354B ZNF366 ZNF445 ZNF518B ZNF644 ZNF800 ZNHIT1

Column: 13148_2021_1026_MOESM3_ESM.xlsx-Table_S3-Table_S3_Significant_correlations_of_GMD_expression_with_drug_response_in_the_pancancer_dataset_satisfying_r_0_3_and_pFDR_0_05
Caption: reach |ρ| > 0.5. Four genes had modest correlations with |ρ| > 0.4 (Fig. **3**)  Additional file 3: Table S3. Significant correlations of GMD expression with drug response in the pancancer dataset satisfying |r| > 0.3 and pFDR < 0.05
Genes (33): APOBEC3C APOBEC3D APOBEC3G APOBEC3H BCAT1 CBX2 CDKL5 CSNK1D DMAP1 DNMT1 EHMT1 EHMT2 EZH2 GADD45A GMDS IDH2 KDM2B MBD1 MBD2 MBD3 MBD4 RB1 SETDB1 SMUG1 SUV39H1 SUZ12 TDG TET3 UHRF1 UHRF2 USP7 ZBTB33 ZBTB4

Column: 13148_2021_1026_MOESM4_ESM.xlsx-Table_S4-Unnamed_1
Caption: Additional files **4**  Additional file 4: Table S4. Significant strong trans- and cis-correlations of GMD expression with methylation of individual probes in the pancancer dataset satisfying p < 1.389 × 10–8 and |ρ| > 0.5
Genes (23): APOBEC3C APOBEC3D APOBEC3G BCAT1 CBX1 CBX2 DNMT1 DNMT3A DNMT3B EHMT1 EHMT2 EZH2 GMDS IDH2 KDM2B MBD1 MGMT PHC2 SETDB1 TDG TET1 TET3 ZBTB38

Column: 13148_2021_1026_MOESM4_ESM.xlsx-Table_S4-Unnamed_2
Genes (510): ABCC1 ABCC3 ABL1 ABL2 ABTB2 ACTN4 ACVR1 ADD3 ADGRG1 ADORA3 AFAP1 AGK AHNAK2 AJUBA ALDH3B1 AMHR2 ANK1 ANKH ANKRD1 ANKRD13A ANO6 ANXA2 AP3B1 AP3S2 APBB1 APBB2 APOBEC3C APOBEC3D APOL6 AQP1 AQP11 ARFGEF3 ARFRP1 ARHGAP10 ARHGAP17 ARHGAP26 ARHGEF2 ARHGEF28 ARHGEF3 ARID1B ASAP2 ASB13 ASCC1 ASPSCR1 ATF7 ATG14 ATP6V0A1 ATXN2 BABAM2 BACC1 BAG3 BAIAP2L1 BCAR1 BCAS3 BCAT1 BCKDHB BCL10 BCL9L BHLHE40 BIVM BMAL2 BMERB1 BMP6 BMPER BRI3 BSND BST2 BTBD7 C11orf24 C11orf68 C1S C2CD2 C6orf132 CAB39 CAB39L CACNA1C CACNA2D4 CAMK2D CAMSAP1 CAMTA1 CAPN15 CAPN2 CAPRIN2 CATSPERE CAVIN1 CBX2 CCN1 CCND3 CCNY CD274 CD44 CDCP1 CENATAC CFAP20DC CFDP1 CGN CGNL1 CHCHD6 CHD1L CHRM4 CHST13 CIT CLASP1 CLEC16A CMIP CNNM2 CNOT12 COG3 COL16A1 COL28A1 COL7A1 CORO1C CP CPED1 CPNE7 CRAMP1 CREBBP CSF2 CSNK1G1 CTTN CUX1 CXCR5 CXorf38 CYFIP1 CYFIP2 DAGLB DAP DAPK3 DCP2 DCUN1D3 DDA1 DENND2B DENND3 DGCR2 DGKH DIP2C DIPK1A DNAI7 DNMT3A DOCK2 DROSHA DUSP14 DUSP29 DUSP5 DYNC2I2 EDN2 EFHC1 EGFLAM EHD1 EIF4G1 ELK3 EML2 ENTPD6 ENTPD7 EPHA2 ERI3 ESYT2 EXTL3 FAM107A FARP1 FBXL13 FBXL18 FCSK FGD1 FGF1 FHL2 FIG4 FMNL2 FNDC3B FOXP1 FRMD4B FSCN1 FTO GADL1 GALE GALNT2 GAPVD1 GMDS GNG7 GPC6 GPR155 GPRC5A GPX4 GRIA1 GRIP1 GRK5 GRM5 GTF2H3 GTF3C1 HDAC9 HECW2 HEG1 HGSNAT HHAT HKDC1 HMOX2 HPD HPSE2 HRH1 HSD17B12 HSD17B8 IDH2 IDS IFIT3 IGF2BP2 IGF2BP3 IGFBP7 IL18 IL4R IMMP2L IRAG1 IRAK2 ITGA3 ITGB5 ITPR2 ITPRIPL2 KANK2 KCNC1 KCNK3 KCNMA1 KIFC3 KIRREL1 KLC1 KRT80 LAMB3 LAMC1 LEMD2 LFNG LHFPL2 LIMA1 LIMD1 LIMK1 LMO7 LONRF1 LOXL2 LPP LRMDA LRRC2 LTBP1 MACF1 MADD MAEA MAFK MAP1B MAP3K14 MAP3K20 MAP3K4 MAP3K5 MAPRE3 MARCHF4 MATN2 MAX MCMBP ME3 MED1 MED20 MEGF6 MEIOB MET MFAP2 MFSD2B MGAT5B MGMT MOB3A MSANTD3 MT2A MTA1 MTCL1 MTHFD1 MTMR2 MVP MYEF2 MYLK MYO16 MYO1E MYOF NAA25 NAIP NCEH1 NDRG1 NDST1 NEURL3 NF1 NFE2L3 NFIA NFIC NFIL3 NGEF NIBAN1 NINJ2 NMT1 NNMT NOLC1 NOS1AP NPC1 NPEPPS NPFFR1 NRF1 NRP1 NT5E NXN OAS2 OCLN ODAPH ORAI2 OSBPL10 OSMR OXSR1 PAG1 PANX1 PARD3 PBRM1 PCCA PCED1B PCID2 PDCD1LG2 PDIA5 PDLIM2 PEA15 PFDN1 PFDN2 PFKP PGM3 PHC2 PICALM PIK3CD PINX1 PITPNM1 PKD1L1 PKM PKN1 PKP3 PLAC1 PLAT PLEC PLEKHA2 PLEKHG7 PLS3 PML PNPLA2 POLR3A PPM1H PPP1R18 PPTC7 PRDM10 PRIMPOL PRKAG2 PRKCE PRORP PRP4K PRR7 PSMB7 PTPN22 PTPRH PTPRK PTTG1IP RAB27B RAB8B RAD51B RAP1GDS1 RARRES1 RASA3 RBKS RCAN1 RELL1 RETREG1 RFC1 RFFL RFTN1 RGS20 RGS8 RHOT1 RILPL1 RIPOR2 RNF121 RNF145 RNF169 RPTOR RUNX1 S100A10 S100A2 S100A3 SALL2 SAMD4A SAP30BP SCOC SEPTIN4 SEPTIN9 SFSWAP SGMS2 SGPL1 SH2B3 SH3BP4 SH3GL1 SH3KBP1 SH3RF2 SHROOM3 SHTN1 SLC22A5 SLC25A22 SLC2A1 SLC39A11 SLC39A13 SLC44A3 SLC45A1 SLC4A11 SLC4A7 SLC6A6 SLC8B1 SLCO3A1 SMAD3 SMS SMYD3 SNX25 SORL1 SP1 SPATS2L SPIDR SPNS2 SRGAP1 SRPX2 SSBP2 SSH1 ST14 ST3GAL3 ST6GALNAC5 ST7 STAM STK40 STMN1 STRA6 SUCLG2 SUCO SUFU SUN1 SUSD4 SVBP SYNJ2 SYTL2 SYTL3 TACC2 TADA2A TAF1B TAGLN3 TANGO6 TARS3 TBC1D14 TBC1D2 TBC1D22B TBC1D23 TEAD1 TESC TET1 TGFBI TIAM2 TIMP2 TK2 TLN2 TMEM108 TMEM131 TMEM248 TNFRSF10B TNFRSF1A TOM1L2 TRAK1 TRERF1 TRPM1 TRPM8 TSPAN4 TSPAN9 TTC19 TTLL5 TUBA1C TULP4 TXNRD1 UBE2L6 UBE2O UBTD1 URGCP USP40 VAC14 VGLL4 VOPP1 VPS53 VTI1A VXN WDFY1 WDFY3 WDR25 WDR35 WIPF1 WSB2 WWOX WWTR1 XDH XPO6 XRCC5 ZBTB38 ZC3H12A ZCCHC14 ZDHHC7 ZFAND3 ZMYM5 ZNF133 ZNF19 ZNF438 ZNF655 ZNF853 ZSWIM4 ZXDC

Column: 13148_2021_1026_MOESM10_ESM.xlsx-Table_S10-Unnamed_1; 13148_2021_1026_MOESM8_ESM.xlsx-Table_S8-Unnamed_1
Caption: 21: Fig. S2; Additional file 11: Table S11. Among the GMDs associated with ≥ **10**  Additional file 10: Table S10. Numbers of cis- and trans-correlations of GMD expression with methylation of individual probes in the 23 individual cancer categories with at least 10 cell lines, satisfying p < 6.039 × 10–10 and |ρ| > 0.5
Genes (47): ALKBH2 ALKBH3 APOBEC1 APOBEC2 APOBEC3C APOBEC3D APOBEC3F APOBEC3G BCAT1 CBX1 CBX2 CBX4 CSNK1D CSNK1E DMAP1 DNMT1 DNMT3A DNMT3B EED EHMT1 EHMT2 EZH2 GADD45A GMDS HELLS IDH1 IDH2 KAT5 KDM2B MBD1 MBD2 MGMT PHC2 RBPJ RNF2 SETDB1 SIRT1 SMUG1 SUMO1 SUV39H2 TDG TET1 TET2 TET3 UHRF1 ZBTB38 ZBTB4

Column: 13148_2021_1026_MOESM8_ESM.xlsx-Table_S8-Unnamed_2
Caption: p < 6.039 × 10–10 for the probes identified 372 very strong correlations with 0.5**8**  Additional file 8: Table S8. Epigenome-wide Spearman correlations of GMD expression with methylation of individual probes satisfying p < 6.039 × 10–10 and |ρ| > 0.5 in 23 individual cancer categories with at least 10 cell lines
Genes (157): ACOT11 ACSF3 ACVR1 ADAMTSL4 ADARB2 ADTRP ALDH3B1 ALKBH3 AMOTL2 ANXA1 APOBEC3C ARHGAP27 ARHGAP28 ASAP2 ASPG AVPR2 AXL BCAT1 BCOR BIK BMERB1 C1S CACNA2D4 CCDC33 CD164L2 CDH4 CDX1 CHST8 CLCN4 CLMB COL13A1 CRACR2A CRTAC1 CRX CSMD3 CSNK1E CTDP1 CUX1 CXCL12 DAPK3 DIP2C DLGAP2 DOCK5 DPEP1 DSN1 DYNC1H1 ECH1 ELAPOR1 FAM110B FAM171A2 FASTK FIGN FOXP4 FXYD5 GABRB2 GALNT9 GCM1 GRID2IP GRIN2C GSR GUCA2A GXYLT2 HMOX2 IQSEC3 KALRN KAT6B KLK4 LAMC3 LARP6 LIMK1 LOXL1 LOXL2 LRFN2 MARCHF3 MARCHF4 MBD2 MGMT MINDY4 MLF1 MOBP MUC2 MYBPC3 NBPF10 NCKAP5 NEURL1 NFATC1 NR2E3 NRF1 NSMCE1 NTM OPN3 OR10V1 PAPPA PHC2 PHF10 PHF20 PI4KB PIAS3 PIGV PLAAT3 PLBD1 PLEC PLEKHG7 POU2AF3 PRKAB2 PROC PRR16 PTPRN2 RAB3A RASA3 RBMS1 RGS6 RSU1 RXRB S100A9 SAP30BP SCIN SELENBP1 SESN2 SGK2 SGPL1 SH3BP4 SH3PXD2B SHROOM3 SIGIRR SKI SLC22A23 SLC25A34 SLC2A14 SPEG SPTLC3 TBATA THSD7A TIMP2 TINAG TINCR TNFSF13B TPO TRABD2A TRPC7 TTC7B TTLL10 TUBA1C TUBGCP2 UNC119B UNC5C VIL1 VRTN WFDC12 WWC3 WWTR1 XKR6 ZBTB38 ZC3H12D ZNF235 ZNF516 ZXDC

Column: 13148_2021_1026_MOESM17_ESM.xlsx-Table_S17-Table_S17_Significant_strong_trans-correlations_of_GMD_expression_with_methylation_of_upstream_target_gene_regions_in_the_CCLE-GDSC
Caption: Additional file **17**  Additional file 17: Table S17. Significant strong trans-correlations of GMD expression with methylation of upstream target gene regions in the CCLE-GDSC pancancer dataset from Additional file 5: Table S5 and their associations in the NCI-60 dataset in CellminerCDB
Genes (15): APOBEC3C APOBEC3G BCAT1 CBX2 DNMT1 DNMT3A GMDS IDH1 IDH2 KDM2B MBD1 SETDB1 TET1 TET3 ZBTB38

Column: 13148_2021_1026_MOESM17_ESM.xlsx-Table_S17-Unnamed_1
Genes (61): ABL2 AJUBA ANKRD1 ANKRD9 ANXA2 APOBEC3C APOBEC3D APOL6 BCL10 BCL9L C1S C2CD2 CAPN2 CLCF1 CNOT12 COG5 COL7A1 CORO1C CSF2 DAPK3 DUS4L ELK3 ERBB2 HEG1 HRH1 HSPB2 IL18 ITGB2 LEMD2 MAFK MICAL2 MSANTD3 MT2A MTMR2 MVP NAIP NNMT NOLC1 NPFFR1 OAS2 ODAPH OSMR PDCD1LG2 PITPNM1 PLEKHA2 POLR2L PPP1R18 PRSS23 PTPN22 RCAN1 RIN1 S100A10 S100A2 S100A3 SP1 SPATA12 SRPX2 THOC6 TSPAN4 WWTR1 ZDHHC7
